Paper: PMC10017446
Source: Rummagene, which extracts columns of genes from supplementary tables. Genes are given as human symbols even where the study used another organism, and not in the table's order.

Column: DataSheet_1.xlsx-Figure5-Unnamed_4
Caption: in each cluster were annotated with the canonical markers ( Figures 1B, C ; **Supplementary Figure 1A**)  Click here for additional data file
Genes (355): ACE2, ACKR2, ACKR3, ACVR2A, ADORA1, ADORA2B, ADORA3, ADRB2, AGT, ALOX5, ANGPT2, ANXA1, APLNR, APP, AVP, AXL, BMP2, BMP8B, BTLA, C3, C5, C5AR1, CADM1, CALCA, CALCR, CCL16, CCL19, CCL2, CCL21, CCL22, CCL25, CCL3, CCL3L3, CCL4, CCL5, CCN6, CCR1, CCR10, CCR2, CCR4, CCR5, CCR6, CCR7, CCRL2, CD160, CD1D, CD2, CD200, CD27, CD28, CD40, CD40LG, CD44, CD46, CD47, CD48, CD52, CD6, CD70, CD72, CD74, CD80, CD99, CDH1, CEACAM1, CEACAM6, CLEC2B, CMKLR1, COL10A1, COL11A2, COL12A1, COL13A1, COL14A1, COL15A1, COL16A1, COL17A1, COL18A1, COL19A1, COL1A1, COL1A2, COL21A1, COL22A1, COL24A1, COL27A1, COL3A1, COL4A1, COL4A2, COL4A3, COL4A4, COL4A5, COL5A1, COL5A2, COL5A3, COL6A1, COL6A2, COL6A3, COL7A1, COL8A1, COL8A2, COL9A1, COL9A2, COL9A3, COPA, CRLF2, CRTAM, CSF1, CSF1R, CSF2, CSPG4, CTLA4, CX3CR1, CXADR, CXCL1, CXCL10, CXCL11, CXCL12, CXCL13, CXCL2, CXCL3, CXCR2, CXCR3, CXCR6, DLL1, DLL3, DLL4, DPP4, DSC2, DSG1, DSG2, EDA, EFNA1, EFNA3, EFNA4, EFNA5, EFNB2, EGF, EGFR, EPHA1, EPHA2, EPHA3, EPHA4, EPHB1, EPHB2, EPHB3, EPHB4, EPHB6, EPO, EPOR, ERBB3, EREG, ESAM, F10, F11R, F2, FAM3C, FAS, FBN1, FCER2, FCGR2A, FFAR2, FGF1, FGF18, FGF19, FGF2, FGF4, FGF7, FGFR1, FGFR2, FGFR3, FGFR4, FLT1, FLT3, FLT4, FN1, FPR3, FZD6, FZD7, GDF11, GDF9, GIP, GP1BA, GPR19, GPR37, GPR42, GRIN2A, GRIN2D, GRN, GUCY2C, HGF, HLA-A, HLA-B, HLA-C, HLA-DPA1, HLA-DPB1, HLA-DQB2, HLA-DRB1, HLA-E, HLA-F, HLA-G, IAPP, ICAM1, ICAM2, ICAM3, ICAM4, ICOSLG, IDE, IFNG, IFNL1, IGF1, IGF2, IGFL2, IL15, IL16, IL1B, IL4, IL6, INHA, INHBC, INHBE, JAG1, JAM2, JAM3, KDR, KIR2DL3, KISS1, KIT, KLRB1, KNG1, L1CAM, LAIR1, LAMA3, LAMC1, LAMP1, LEFTY1, LGALS9, LGR4, LGR5, LILRA4, LRP5, LRP6, LTA, LTBR, MADCAM1, MDK, MERTK, MET, MIF, MMP2, MST1, NAMPT, NCAM1, NCR3, NGF, NGFR, NMU, NOTCH1, NOTCH2, NOTCH3, NOTCH4, NPR1, NPR2, NPR3, NRG1, NRG2, NRP1, NRP2, NTF3, OXT, PDCD1, PDGFA, PDGFB, PDGFRA, PDGFRB, PF4, PGRMC2, PLA2G2A, PLAUR, PLD2, PLXNB1, PLXNB2, PLXNC1, PMCH, PODXL, POMC, PPBP, PRL, PROS1, PTGER3, PTGIR, PTHLH, PTN, PTPRC, PVR, PYY, RSPO3, RYK, SAA1, SCGB3A1, SCT, SELE, SELL, SELP, SEMA3E, SEMA4A, SEMA7A, SIRPA, SPN, SPP1, TBXA2R, TEK, TFF1, TFRC, TG, TGFB1, TGFB2, TGFB3, THBS1, THY1, TIMP1, TNC, TNF, TNFRSF10A, TNFRSF10B, TNFRSF10C, TNFRSF11B, TNFRSF13B, TNFRSF13C, TNFRSF17, TNFRSF1A, TNFRSF1B, TNFRSF8, TNFSF10, TNFSF11, TNFSF12, TNFSF14, TNFSF15, TNFSF4, TNFSF9, TSLP, TTR, TYRO3, VCAM1, VEGFA, VIP, VTN, VWF, WNT2, WNT2B, WNT3, WNT3A, WNT4, WNT5A, WNT7A, WNT7B, XCR1

Column: DataSheet_1.xlsx-Figure5-Unnamed_5
Caption: in each cluster were annotated with the canonical markers ( Figures 1B, C ; **Supplementary Figure 1A**)  Click here for additional data file
Genes (344): ACKR3, ACKR4, ACVR2B, ADM, ADM2, ADRB2, AGER, AGTR1, ALB, ALCAM, ALOX5AP, AMH, ANGPT1, ANGPT4, ANTXR1, APLN, APP, AREG, ARF1, ASGR1, AVPR1A, AVPR2, AXL, BAG6, BDKRB1, BMP2, BMP4, BMP5, BMP6, BMPR1A, BST2, BTC, C3AR1, C5AR1, C5AR2, CADM1, CALCR, CCL13, CCL14, CCL15, CCL17, CCL18, CCL19, CCL2, CCL20, CCL23, CCL26, CCL27, CCL28, CCL3, CCL3L3, CCL4, CCL4L2, CCL5, CCL8, CCR1, CCR10, CCR2, CCR4, CCR5, CCR7, CD200R1, CD209, CD22, CD226, CD244, CD274, CD34, CD40LG, CD44, CD47, CD58, CD70, CD80, CD83, CD86, CD96, CEACAM6, CELSR2, CELSR3, CKLF, CLCF1, CLEC2D, CLEC4M, CNR2, COLEC12, COPA, CRIPTO, CSF1, CSF1R, CSF2, CX3CL1, CXCL12, CXCL16, CXCL5, CXCL6, CXCL9, CXCR2, CXCR3, CXCR4, CXCR5, DAG1, DDR1, DLL3, DLL4, DPP4, DSC2, DSC3, DSG2, EDA2R, EFNA3, EFNA4, EFNA5, EFNB1, EFNB2, EFNB3, EGF, EGFR, ENHO, ENTPD1, EPHA1, EPHA2, EPHA3, EPHA4, EPHB1, EPHB2, EPHB3, EPHB4, EPOR, ERBB3, ESAM, FAM3B, FAM3C, FAS, FASLG, FGF23, FGF7, FGF9, FGFR1, FGFR2, FGFR3, FGFR4, FGFRL1, FLT1, FLT3LG, FLT4, FPR1, FPR2, FPR3, FZD1, FZD2, FZD3, FZD4, FZD5, FZD8, GAS6, GDF11, GDF7, GDNF, GHRL, GLG1, GPRC5B, GRIN2C, GRN, GUCA2B, HAVCR2, HBEGF, HEBP1, HGF, HLA-E, HRH1, ICOS, IDE, IGF1R, IGF2R, IGFLR1, IL10, IL11, IL13RA2, IL15, IL15RA, IL16, IL17A, IL18, IL1A, IL1B, IL1RN, IL2, IL26, IL33, IL34, IL4, IL6, IL7, INHBA, INHBB, INHBC, INHBE, INSL3, ITGAL, JAG1, JAG2, JAM3, KDR, KIR2DL1, KIR2DL3, KIR3DL1, KIR3DL2, KISS1R, KITLG, KL, KLRC1, KLRC2, KLRF1, KLRG1, KLRK1, L1CAM, LCK, LDLR, LGR4, LGR6, LIF, LILRB1, LILRB2, LILRB4, LRP1, LSR, LTB, LTBR, MARCO, MC1R, MCHR1, MET, MICA, MICB, MIF, MRC1, MRC2, MS4A4A, MST1R, NCAM1, NCR3LG1, NETO2, NGFR, NMUR1, NOTCH1, NOTCH2, NOTCH3, NOTCH4, NPPC, NPY1R, NRG1, NTF3, NTRK2, NTRK3, OGN, OSM, OXTR, P2RY6, PDCD1LG2, PDGFC, PDGFD, PDGFRA, PDGFRB, PGF, PILRA, PLAUR, PLXND1, PRL, PRLHR, PRLR, PSAP, PTGER4, PTH1R, PTN, PTPRK, PTPRR, PTPRS, RARRES2, RIPK1, ROR1, ROR2, RPS19, RSPO3, SCGB3A1, SCTR, SELE, SELL, SELPLG, SEMA3A, SEMA3C, SEMA3F, SEMA4C, SEMA4D, SEMA4G, SEMA6D, SEMA7A, SIGLEC1, SIGLEC10, SIRPA, SIRPG, SLC1A5, SLC7A1, SMO, SORL1, SORT1, SPN, TEK, TGFA, TGFB1, TGFBR3, TIGIT, TNF, TNFRSF10D, TNFRSF11A, TNFRSF12A, TNFRSF14, TNFRSF17, TNFRSF1A, TNFRSF1B, TNFRSF25, TNFRSF4, TNFRSF9, TNFSF10, TNFSF11, TNFSF13B, TNFSF8, TNFSF9, TYRO3, ULBP1, ULBP2, VEGFA, VEGFB, VEGFC, VIPR1, VIPR2, VSTM1, WNT3, WNT3A, WNT4, WNT5A, XCL1, XCL2, XPR1

Column: DataSheet_2.xlsx-Supplementary_Table_3-Unnamed_1
Caption: Click here for additional data file
Genes (1964): A2M, AAK1, ABCA1, ABHD12, ABI3, ABL2, ABRACL, ACAA1, ACAP1, ACAT1, ACAT2, ACP2, ACP5, ACSL1, ACSL4, ACSL5, ACTB, ACTG1, ACTL6A, ACTN1, ACTN4, ACTR3, ADAM28, ADAM9, ADAP2, ADD3, ADI1, ADISSP, ADM, ADRM1, AGPAT1, AGT, AGTRAP, AHNAK, AHSG, AIF1, AIM2, AK2, AKAP13, AKAP9, AKIRIN1, AKNA, AKR1A1, AKR1B1, AKR1B10, AKR7A2, ALB, ALDH1A1, ALDH2, ALDOA, ALOX5, ALOX5AP, AMBP, AMD1, ANAPC11, ANAPC16, ANKRD11, ANKRD12, ANKRD28, ANKRD44, ANLN, ANP32A, ANP32B, ANP32E, ANPEP, ANXA1, ANXA2, ANXA6, ANXA7, AOAH, AP1B1, AP1S2, AP2A2, AP2S1, APEX1, APH1A, APLP2, APMAP, APOA1, APOA2, APOBEC3C, APOBEC3G, APOBR, APOC1, APOC3, APOE, APOH, APOL3, APPL1, APRT, AQP9, AREG, ARF5, ARF6, ARGLU1, ARHGAP15, ARHGAP18, ARHGAP30, ARHGDIA, ARHGDIB, ARHGEF1, ARID4B, ARID5A, ARID5B, ARL4A, ARL4C, ARL5A, ARL5B, ARL6IP1, ARL6IP5, ARL6IP6, ARLN, ARMCX3, ARPC1B, ARPC2, ARPC3, ARPC4, ARPC5L, ARPP19, ASAH1, ASAP1, ASF1B, ASH1L, ASPM, ASRGL1, ATAD2, ATF3, ATF4, ATG3, ATM, ATOX1, ATP13A3, ATP1A1, ATP1B1, ATP1B3, ATP2B1, ATP5F1A, ATP5F1B, ATP5MC1, ATP5MC2, ATP5MC3, ATP5ME, ATP5MF, ATP5MG, ATP5MJ, ATP5MK, ATP5PB, ATP5PF, ATP6AP1, ATP6AP2, ATP6V0E1, ATP6V1F, ATP6V1G1, ATRX, ATXN7, AURKA, AURKAIP1, AURKB, AXL, AZI2, B2M, B4GALT1, BACH1, BAG3, BANF1, BASP1, BATF, BATF3, BAX, BAZ1A, BBX, BCAP31, BCAS2, BCAT1, BCL2A1, BCL2L11, BCL2L12, BCL2L14, BCLAF1, BDP1, BET1, BEX3, BEX4, BHLHE40, BID, BIN1, BIN2, BIRC2, BIRC3, BIRC5, BLOC1S1, BLOC1S6, BLVRA, BLVRB, BNIP3, BNIP3L, BOLA3, BPTF, BRD2, BRD4, BRI3, BRK1, BST2, BTF3, BTG1, BTG2, BTG3, BTK, BTLA, BTN3A2, BUB3, BUD23, BZW1, BZW2, C12orf57, C1QA, C1QB, C1QBP, C1QC, C1orf162, C1orf21, C1orf54, C1orf56, C2, C3AR1, C5AR1, C9orf72, C9orf78, CACYBP, CADM1, CALHM6, CALM1, CALM2, CALM3, CALR, CAMK1, CAMK2D, CAP1, CAPG, CARD16, CARHSP1, CASP1, CASP4, CAT, CAVIN2, CBFB, CBR1, CBX1, CBX3, CBX5, CBX6, CCDC12, CCDC124, CCDC126, CCDC14, CCDC167, CCDC28B, CCDC34, CCDC6, CCDC88A, CCL19, CCL20, CCL3, CCL3L3, CCL4, CCL4L2, CCL5, CCNA2, CCNB1, CCNB2, CCND1, CCND2, CCND3, CCNH, CCNI, CCNL1, CCR7, CCRL2, CCSER2, CCT2, CCT5, CCT6A, CCT8, CCZ1, CD14, CD163, CD1C, CD1D, CD1E, CD2, CD200, CD247, CD27, CD36, CD37, CD3D, CD3E, CD3G, CD4, CD40, CD44, CD48, CD52, CD55, CD59, CD63, CD68, CD69, CD7, CD74, CD81, CD82, CD83, CD84, CD9, CD96, CD99, CDC20, CDC25B, CDC42SE1, CDC42SE2, CDCA3, CDCA8, CDK1, CDK2AP2, CDK4, CDKN1A, CDKN1B, CDKN2C, CDKN3, CEBPB, CEBPD, CEBPZ, CELF2, CEMIP2, CENPA, CENPE, CENPF, CENPH, CENPK, CENPM, CENPN, CENPU, CENPW, CEP350, CEP55, CEP68, CERS6, CES1, CFD, CFL1, CFLAR, CFP, CHCHD10, CHCHD2, CHD1, CHD2, CHMP1B, CIB1, CIRBP, CITED2, CKAP2, CKAP5, CKLF, CKS1B, CKS2, CLEC10A, CLEC12A, CLEC2D, CLEC4A, CLEC4E, CLEC7A, CLEC9A, CLIC1, CLIC2, CLNK, CLNS1A, CLPTM1, CLSPN, CLTA, CLTC, CLU, CMC1, CMC2, CMSS1, CMTM6, CNIH1, CNIH4, CNN2, CNOT2, CNOT6L, CNPY3, CNRIP1, COA1, COMMD1, COMMD4, COMMD5, COMMD6, COPE, COPRS, CORO1A, CORO1C, COTL1, COX20, COX5A, COX6A1, COX6C, COX7A2, COX7A2L, COX7B, COX7C, COX8A, COXFA4, COXFA4L3, CPA3, CPEB4, CPM, CPNE1, CPNE3, CPVL, CRBN, CREG1, CREM, CRIP1, CRYL1, CSE1L, CSF1, CSF1R, CSF2RA, CSNK1A1, CSRP1, CST3, CST7, CSTA, CSTB, CTNNB1, CTNNBL1, CTSA, CTSB, CTSC, CTSD, CTSG, CTSH, CTSL, CTSS, CTSW, CTSZ, CXCL16, CXCL2, CXCL3, CXCL9, CXCR4, CYB5A, CYB5R3, CYBB, CYC1, CYFIP1, CYLD, CYRIA, CYRIB, CYTH1, CYTIP, DAAM1, DAB2, DAD1, DAPP1, DBF4, DBI, DBN1, DBNL, DCK, DCTN3, DCTPP1, DCXR, DDAH2, DDIT4, DDT, DDX17, DDX21, DDX24, DDX39A, DDX3X, DDX46, DDX5, DDX6, DEK, DENND10, DENND1B, DHFR, DHRS3, DHRS9, DHX36, DLGAP5, DNAJA1, DNAJA4, DNAJB1, DNAJB6, DNAJB9, DNAJC15, DNAJC4, DNAJC8, DNAJC9, DNASE1L3, DNASE2, DNMT1, DNPH1, DNTTIP2, DOCK8, DOK2, DPP7, DRAM2, DSE, DSTN, DTYMK, DUSP10, DUSP2, DUSP4, DUSP5, DUSP6, DUT, DYNC2I2, DYNLL1, EBI3, EBNA1BP2, EBP, ECHS1, EDEM1, EDF1, EEF1A1, EEF1B2, EEF1D, EEF1G, EEF2, EGR1, EIF1, EIF1AX, EIF1B, EIF2S2, EIF3D, EIF3E, EIF3F, EIF3G, EIF3H, EIF3I, EIF3J, EIF3K, EIF3L, EIF3M, EIF4A2, EIF4B, EIF4EBP1, EIF5, EIF5A, EIF5B, EIF6, ELF1, ELL2, ELOC, ELOVL5, EMB, EMC9, EML4, EMP3, ENO1, ENSA, ENTPD1, ENY2, EPB41L2, EPC1, EPHX1, EPSTI1, ERCC1, EREG, ERH, ERICH1, ERP29, ESCO2, ETF1, ETFB, ETHE1, ETS1, ETS2, ETV3, EVI2A, EVI2B, EVL, EXOSC8, EZH2, EZR, FABP1, FABP5, FADS1, FAM107B, FAM111A, FAM133B, FAM177A1, FAU, FBL, FBP1, FBXW5, FCER1A, FCER1G, FCGR2A, FCGR2B, FCGR3A, FCGRT, FCHO2, FCN1, FDFT1, FDPS, FEN1, FEZ2, FGA, FGB, FGD4, FGFR1OP2, FGG, FGR, FIBP, FKBP11, FKBP1A, FKBP1B, FKBP4, FLNA, FLT3, FMNL1, FNBP1, FOLR2, FOS, FOSB, FOSL2, FOXN2, FOXP1, FPR1, FPR3, FRMD4B, FSCN1, FTH1, FTL, FUCA1, FUS, FXYD5, FYB1, FYN, G0S2, G3BP1, G3BP2, GAA, GABARAPL1, GABARAPL2, GADD45A, GADD45B, GALC, GALM, GAPDH, GAPT, GATA2, GATM, GBP1, GBP2, GBP4, GC, GCA, GCC2, GCSAM, GDI2, GGCT, GGH, GIMAP7, GINS2, GK, GLIPR1, GLIPR2, GLRX5, GLUL, GM2A, GMFG, GMNN, GNA15, GNAI2, GNG2, GNG5, GNG7, GNPDA1, GNS, GOLGB1, GOLIM4, GPAA1, GPBP1, GPCPD1, GPNMB, GPR137B, GPR157, GPR171, GPR183, GPR34, GPR65, GPSM3, GPX1, GPX3, GPX4, GRAMD1A, GRAP2, GRINA, GRN, GRSF1, GSN, GSTA1, GSTO1, GSTP1, GTF2A2, GTSE1, GYPC, GZMA, GZMH, GZMK, GZMM, H2AX, H2AZ1, H2AZ2, H3-3A, H3-3B, H4C3, HADH, HADHA, HAT1, HAUS1, HAVCR2, HBB, HBEGF, HCK, HCLS1, HDAC2, HDAC9, HELLS, HERPUD1, HES1, HEXA, HEXB, HIF1A, HIGD2A, HINT1, HINT2, HIRIP3, HLA-A, HLA-B, HLA-C, HLA-DMA, HLA-DMB, HLA-DOA, HLA-DOB, HLA-DPA1, HLA-DPB1, HLA-DQA1, HLA-DQA2, HLA-DQB1, HLA-DRA, HLA-DRB1, HLA-DRB5, HLA-F, HMGA1, HMGB1, HMGB2, HMGB3, HMGN1, HMGN2, HMGN3, HMMR, HMOX1, HNMT, HNRNPA0, HNRNPA1, HNRNPA2B1, HNRNPA3, HNRNPAB, HNRNPC, HNRNPD, HNRNPDL, HNRNPF, HNRNPH1, HNRNPH3, HNRNPK, HNRNPM, HNRNPR, HNRNPU, HNRNPUL1, HOPX, HP, HP1BP3, HPGD, HPGDS, HPRT1, HSDL2, HSP90AA1, HSPA1A, HSPA8, HSPB1, HSPD1, HSPE1, HSPH1, ICAM3, ID2, IDH1, IDH2, IDH3A, IDI1, IDO1, IDS, IER2, IER3, IFI16, IFI27, IFI30, IFI6, IFITM2, IFITM3, IFNGR1, IFRD1, IFT20, IFT25, IGBP1, IGF1, IGSF6, IKZF1, IL10RA, IL13RA1, IL15, IL16, IL18, IL18BP, IL1B, IL1R2, IL1RN, IL2RG, IL32, IL33R, IL4I1, IL7R, ILF2, ILF3, IMPDH2, INSIG1, INTS6, IQGAP2, IRAK3, IRF1, IRF2, IRF7, IRF8, IRS2, ISCU, ISG15, ISG20, ITGA4, ITGAX, ITGB1BP1, ITGB2, ITGB3BP, ITGB7, ITM2A, ITM2B, ITM2C, JAK1, JMJD1C, JPT1, JUN, JUNB, JUND, KCNK6, KCNMA1, KCTD12, KDELR2, KDM2B, KDM5A, KDM6B, KHDRBS1, KIF11, KIF16B, KIF20B, KIF22, KIF2A, KIFC1, KIT, KLF10, KLF2, KLF6, KLHL6, KLRB1, KLRD1, KMT2A, KMT2C, KMT2E, KNG1, KPNA2, KPNB1, KYNU, LAD1, LAIR1, LAMP1, LAMP2, LAMP3, LAPTM4A, LAPTM5, LAT, LAT2, LBH, LBR, LCK, LCP1, LCP2, LDHA, LDHB, LDLRAD4, LEO1, LEPROTL1, LGALS1, LGALS2, LGALS3, LGALS3BP, LGMN, LILRB2, LILRB3, LILRB4, LILRB5, LIMA1, LIMD2, LIMS1, LIPA, LITAF, LMNA, LMNB1, LMO4, LPAR6, LPIN2, LRP1, LRR1, LRRC59, LRRFIP1, LRRFIP2, LRRK2, LSM14A, LSM2, LSM3, LSM4, LSM5, LSM6, LSM7, LSP1, LST1, LTA4H, LTB, LTC4S, LUC7L3, LUZP1, LY6E, LY75, LY96, LYAR, LYN, LYRM4, LYST, LYZ, MACF1, MACROH2A1, MAD2L1, MAD2L2, MAF, MAFB, MAGOHB, MANF, MAOB, MAP2K1, MAP2K3, MAP3K13, MAP3K8, MAP4, MAP4K1, MARCKS, MARCKSL1, MBNL1, MBP, MCL1, MCM3, MCM4, MCM5, MCM6, MCM7, MCOLN1, MDH2, MDM4, MEA1, MEAF6, MECP2, MED10, MED13L, MED28, MEF2C, MELK, MERTK, MESD, MFSD1, MGLL, MGST1, MGST3, MICOS10, MIDN, MIER1, MIF4GD, MIS18BP1, MKI67, MKNK1, MMP19, MMP9, MND1, MNDA, MORF4L1, MPC2, MPDU1, MPEG1, MPG, MPHOSPH6, MPHOSPH8, MPP1, MRC1, MRPL11, MRPL12, MRPL13, MRPL14, MRPL17, MRPL18, MRPL27, MRPL3, MRPL37, MRPL51, MRPL52, MRPS11, MRPS16, MS4A2, MS4A4A, MS4A6A, MS4A7, MSL3, MSR1, MT-ND2, MT-ND3, MT1X, MT2A, MTCH2, MTDH, MTHFD2, MTPN, MVP, MXD1, MYADM, MYBL2, MYCBP2, MYD88, MYH9, MYL12A, MYL6, MZT1, MZT2A, MZT2B, N4BP2L1, N4BP2L2, NAA38, NAA50, NAAA, NABP1, NACA, NAGK, NAMPT, NAP1L1, NAP1L4, NASP, NBN, NCAPG, NCAPH, NCF2, NCOA4, NCOA7, NCOR1, NDC80, NDEL1, NDFIP2, NDRG2, NDUFA2, NDUFA6, NDUFAF3, NDUFB1, NDUFB10, NDUFB11, NDUFB2, NDUFB3, NDUFC2, NDUFS4, NDUFS6, NDUFS8, NDUFV2, NECTIN2, NENF, NET1, NFE2L2, NFKB1, NFKB2, NFKBIA, NFKBID, NFKBIZ, NHP2, NIBAN1, NINJ1, NIPBL, NKG7, NKTR, NLRP3, NME1, NME4, NMI, NMRK1, NOP10, NOP53, NOP56, NOP58, NOPCHAP1, NPC2, NPL, NPM1, NPM3, NR3C1, NR4A1, NR4A2, NR4A3, NRM, NRP1, NRP2, NSD3, NSMCE1, NTAN1, NUB1, NUBPL, NUCB2, NUCKS1, NUCLEOLIN, NUDC, NUDT1, NUDT21, NUDT5, NUF2, NUMB, NUP214, NUPR1, NUSAP1, NUTF2, OAZ1, OAZ2, OCIAD2, ODF2L, OFD1, OGA, OLR1, ORC6, ORM1, OSBPL9, OSER1, OSM, OST4, OSTF1, OTOA, OXSR1, P2RY14, P2RY6, P4HB, PA2G4, PABPC1, PAFAH1B1, PAFAH1B3, PAICS, PAK1, PARK7, PARP1, PARP8, PARVG, PAXX, PBXIP1, PCBD1, PCGF5, PCLAF, PCM1, PCNA, PCSK7, PDAP1, PDCD4, PDCD5, PDE4B, PDE7A, PDIA3, PDIA4, PDIA6, PDK4, PDLIM7, PDZD11, PEBP1, PELI1, PFDN2, PFDN5, PFKL, PFN1, PGAM1, PGK1, PGLS, PGP, PHACTR1, PHB1, PHF19, PHF20L1, PHIP, PHLDA1, PHPT1, PIK3IP1, PIK3R1, PILRA, PIM2, PIM3, PIN1, PIP4K2A, PKIB, PKM, PLA2G7, PLAAT4, PLAC8, PLAU, PLAUR, PLCD1, PLD3, PLD4, PLEK, PLGRKT, PLIN2, PLK1, PLK3, PLP2, PLSCR1, PLTP, PMAIP1, PMM1, PMVK, PNISR, PNN, PNPLA8, PNRC1, POGLUT1, POLD2, POLE3, POLE4, POLR1F, POLR2E, POLR2J, POLR2J3, POLR2K, POLR3K, POMP, PPA1, PPHLN1, PPIA, PPIB, PPIF, PPIG, PPIH, PPM1G, PPM1K, PPP1CA, PPP1CB, PPP1CC, PPP1R12A, PPP1R15A, PPP1R15B, PPP1R18, PPP1R2, PPP2R5C, PPT1, PRAP1, PRC1, PRDM1, PRDM2, PRDX1, PRDX2, PRDX3, PRDX4, PRDX6, PRELID1, PRF1, PRKAR1A, PRKCH, PRKDC, PRMT1, PRMT2, PRNP, PRPF38B, PRPS2, PRR11, PRRC2C, PRRG4, PRXL2A, PSAP, PSIP1, PSMA1, PSMA2, PSMA3, PSMA4, PSMB2, PSMB3, PSMB6, PSMB8, PSMB9, PSMC2, PSMC3, PSMC4, PSMC5, PSMC6, PSMD1, PSMD14, PSME1, PSME2, PSTPIP1, PSTPIP2, PTGER4, PTGES2, PTGES3, PTGS2, PTMA, PTMS, PTP4A2, PTPN1, PTPN2, PTPN22, PTPN6, PTPN7, PTPRC, PTPRE, PTRHD1, PTTG1, PXMP2, PYCARD, QKI, QPCT, RAB11A, RAB11FIP1, RAB13, RAB20, RAB32, RAB5A, RAB7A, RAB8B, RAB9A, RAC1, RAC2, RACGAP1, RACK1, RAD21, RAD23A, RAD51AP1, RAD51C, RALA, RALB, RALY, RAMP1, RAN, RANBP1, RANGAP1, RAP2B, RARRES2, RASGEF1B, RASGRP3, RASSF2, RASSF4, RASSF5, RB1, RBBP4, RBBP7, RBM17, RBM23, RBM25, RBM3, RBM39, RBM5, RBM8A, RBMX, RBP4, RBX1, RCC2, RDX, REEP4, REL, RELB, RENBP, REPIN1, RER1, RESF1, REV3L, RFC1, RFTN1, RGCC, RGS1, RGS10, RGS13, RGS18, RGS2, RHBDD2, RHEB, RHEX, RHOA, RHOB, RHOC, RHOF, RHOG, RHOH, RILPL2, RIPK2, RNASE1, RNASE6, RNASEH2A, RNASEH2B, RNASEH2C, RNASET2, RNF115, RNF125, RNF13, RNF130, RNF144B, RNF145, RNF149, RNF167, RNF19A, RNF213, RNH1, RNPS1, ROGDI, RORA, RPA1, RPA3, RPL10, RPL10A, RPL11, RPL12, RPL13, RPL13A, RPL14, RPL15, RPL17, RPL18, RPL18A, RPL19, RPL21, RPL22, RPL23, RPL23A, RPL24, RPL26, RPL27, RPL27A, RPL28, RPL29, RPL3, RPL30, RPL31, RPL32, RPL34, RPL35, RPL35A, RPL36, RPL36A, RPL36AL, RPL37, RPL37A, RPL38, RPL39, RPL39L, RPL4, RPL41, RPL5, RPL6, RPL7, RPL7A, RPL8, RPL9, RPLP0, RPLP1, RPLP2, RPN2, RPS10, RPS11, RPS12, RPS13, RPS14, RPS15, RPS15A, RPS16, RPS17, RPS18, RPS19, RPS2, RPS20, RPS21, RPS23, RPS24, RPS25, RPS26, RPS27, RPS27A, RPS27L, RPS28, RPS29, RPS3, RPS3A, RPS4X, RPS4Y1, RPS5, RPS6, RPS7, RPS8, RPS9, RPSA, RRM1, RRM2, RRP7A, RSBN1L, RSF1, RSL1D1, RSL24D1, RSRC1, RSRC2, RTN4, RUBCNL, RUNX3, RUVBL2, S100A10, S100A11, S100A4, S100A6, S100A8, S100A9, S100B, SAE1, SAFB2, SAMHD1, SAMSN1, SAP18, SAT1, SAT2, SBNO1, SCAF11, SCARB2, SCD, SCNM1, SCPEP1, SDC2, SDC3, SDCBP, SDF2L1, SDHA, SDS, SEC11A, SEC61B, SEC62, SELENOK, SELENOP, SELENOS, SELL, SEPTIN1, SEPTIN11, SEPTIN6, SEPTIN7, SEPTIN9, SERBP1, SERP1, SERPINA1, SERPINB1, SERPINB9, SERPINC1, SERPINF1, SERPINF2, SERPING1, SERTAD1, SERTAD3, SET, SF1, SF3B2, SFPQ, SFT2D2, SGK1, SGO1, SGO2, SH2D1A, SH2D2A, SH3BGRL3, SH3KBP1, SHCBP1, SINHCAF, SIRAL2, SIVA1, SKA2, SKIL, SKP1, SLA, SLAMF7, SLBP, SLC11A1, SLC15A3, SLC18A2, SLC1A3, SLC25A3, SLC25A37, SLC25A39, SLC25A5, SLC25A6, SLC26A2, SLC2A3, SLC38A1, SLC38A6, SLC40A1, SLC41A2, SLC43A2, SLC46A3, SLCO2B1, SLIRP, SLTM, SMAP2, SMARCA5, SMC1A, SMC2, SMC3, SMC4, SMCHD1, SMCO4, SMDT1, SMG1, SMIM14, SMIM30, SMPDL3A, SMS, SMYD3, SNN, SNRNP200, SNRNP25, SNRNP40, SNRPA, SNRPA1, SNRPB, SNRPD1, SNRPD2, SNRPD3, SNRPE, SNRPF, SNRPG, SNX10, SNX2, SNX3, SNX6, SOCS3, SOD1, SOD2, SON, SOX4, SP100, SPAG7, SPATS2L, SPC25, SPCS1, SPCS3, SPIB, SPINT2, SPN, SPOCK2, SPP1, SPSB3, SQLE, SQSTM1, SRGN, SRI, SRP19, SRP9, SRRM1, SRRM2, SRSF10, SRSF11, SRSF2, SRSF3, SRSF5, SRSF6, SRSF7, SRSF9, SS18L2, SSBP1, SSNA1, SSR2, SSR4, SSRP1, ST3GAL5, ST8SIA4, STAB1, STAT3, STAT4, STK17A, STK17B, STK38L, STK4, STMN1, STOML2, STRAP, STX11, STXBP2, SUB1, SULT1A1, SUMO2, SUMO3, SUPT16H, SUSD3, SUZ12, SVIP, SYAP1, SYNE2, SYNGR2, SYTL3, TACC3, TACSTD2, TAF1D, TAF7, TAGAP, TAGLN2, TANK, TAOK3, TAP1, TAP2, TAPBP, TASL, TBC1D4, TBCB, TCEAL4, TCEAL9, TCF25, TCN2, TCTN3, TECR, TENT5C, TERF2IP, TES, TEX30, TF, TFDP1, TFPT, TFRC, TGFBI, TGIF1, THBD, THBS1, THEMIS2, THRAP3, THYN1, TIGIT, TIMM10, TIMM17B, TIMP1, TIMP2, TIPARP, TK1, TKT, TLE5, TLR2, TMA16, TMA7, TMBIM6, TMED3, TMED9, TMEM106C, TMEM109, TMEM14A, TMEM14B, TMEM14C, TMEM160, TMEM167A, TMEM176A, TMEM176B, TMEM243, TMEM258, TMEM37, TMEM50B, TMEM59, TMEM70, TMEM97, TMPO, TMSB10, TMSB4X, TNFAIP2, TNFAIP3, TNFAIP8, TNFRSF1B, TNFSF10, TNFSF13B, TNIP1, TNIP2, TNRC6B, TOB1, TOMM22, TOMM7, TOP2A, TOR3A, TPGS2, TPI1, TPM3, TPM4, TPMT, TPP1, TPR, TPRKB, TPSAB1, TPT1, TPX2, TRA2A, TRABD, TRADD, TRAF1, TRAF3IP3, TRAFD1, TRAPPC1, TRAT1, TREM1, TREM2, TRIB1, TRIM22, TRIR, TRMT112, TROAP, TSC22D1, TSC22D3, TSPAN13, TSPAN4, TSPO, TSPYL1, TSPYL2, TSTD1, TTC14, TTR, TTYH3, TUBA1A, TUBA1B, TUBA1C, TUBA4A, TUBB, TUBB4B, TUBB6, TUBG1, TUFM, TWF2, TXN, TXNDC12, TXNDC17, TXNIP, TXNL4A, TYMP, TYMS, TYROBP, UBA52, UBB, UBC, UBD, UBE2A, UBE2B, UBE2C, UBE2D1, UBE2D2, UBE2E2, UBE2F, UBE2I, UBE2J1, UBE2K, UBE2L3, UBE2N, UBE2S, UBE2T, UBE2V2, UBL7, UBXN1, UCHL3, UCP2, UNC119, UNC93B1, UPF2, UPP1, UQCC2, UQCR10, UQCRC1, UQCRH, UQCRQ, USP1, USP15, USP36, UTRN, UVRAG, VAC14, VAMP2, VAMP8, VASP, VAT1, VBP1, VCAM1, VCAN, VDAC1, VDAC2, VDAC3, VDR, VEGFA, VIM, VMA21, VMO1, VMP1, VOPP1, VPS29, VPS37B, VRK1, VRK2, VSIG4, VSIR, VTN, VWA5A, WAC, WARS1, WAS, WDFY4, WDR1, WDR33, WIPF1, WSB1, WTAP, XBP1, XCR1, XPO1, XRCC5, XRCC6, YBX1, YEATS4, YPEL5, YTHDC1, YWHAB, YWHAE, YWHAH, YWHAQ, YWHAZ, ZBTB10, ZC3H12A, ZC3H13, ZC3HAV1, ZCRB1, ZDHHC12, ZEB2, ZFAND2A, ZFAND5, ZFHX3, ZFP36, ZFP36L1, ZFP36L2, ZNF267, ZNF292, ZNF331, ZWINT
